Source: Rummagene, which extracts columns of genes from supplementary tables. Genes are given as human symbols even where the study used another organism, and not in the table's order.

Genes (8): SMARCA2, HOXD9, SREBF1, HIF1A, SP1, VDR, SRF, ATF4
Column: v1.xml-Table_2-Transcription_factor

Paper: PMC13721677
